Paper: PMC10316635 (part 4 of 6)
Gene lists read by software from the paper's tables and supplementary files (Rummagene). Names were converted to human gene symbols, whatever the organism studied; row order is not kept.

Column: 12885_2023_11095_MOESM5_ESM.xlsx-del_genes_conf_99-4q35_2
Caption: Supplementary Material 5
Genes (155): GAB1, WWC2, MND1, RXFP1, FNIP2, TRIM60, RBM46, FAT1, GASK1B, MTNR1A, GK3, ADAM29, ACSL1, ZNF827, PRMT9, SPMIP2, CENPU, PRSS48, FHDC1, POU4F2, GALNT7, GLRA3, RNF175, ASIC5, SCRG1, HELT, SPATA4, C4orf51, GLRB, C4orf46, VEGFC, SFRP2, FSTL5, FREM3, CFAP96, RWDD4, CCDC110, ING2, SPCS3, ENPP6, HAND2, TMEM184C, TLL1, ETFDH, FAM149A, MARCHF1, FGG, HPGD, OTUD4, MMAA, DCLK2, TLR3, GUCY1A1, FGA, NPY2R, UFSP2, SAP30, GUCY1B1, SH3D19, CASP3, ZFP42, F11, RAPGEF2, CTSO, FRG2, NPY1R, LSM6, HHIP, GYPA, CLDN24, CBR4, TMEM131L, GRIA2, IRF2, TKTL2, TRIM61, STOX2, FBXO8, SNX25, TRIM2, HPF1, TDO2, TTC29, SLC10A7, PDLIM3, DUX4, WDR17, DCTD, DCHS2, PRIMPOL, TMEM192, KLKB1, CEP44, LRAT, PLRG1, CFAP97, EDNRA, SORBS2, GYPB, RPS3A, MAB21L2, ABCE1, MSMO1, CYP4V2, FRG1, NPY5R, NAF1, TIGD4, TMA16, TRIML2, ANKRD37, FHIP1A, MFAP3L, PPID, PALLD, FGB, GALNTL6, ARHGAP10, USP38, SMAD1, DDX60L, CLDN22, CPE, LRBA, SPOCK3, MAP9, GYPE, ANXA10, INPP4B, KLHL2, TLR2, FBXW7, CDKN2AIP, ANAPC10, TMEM144, LRP2BP, SH3RF1, PDGFC, AADAT, ARFIP1, TRIML1, HMGB2, GATB, TMEM154, SLC25A4, TRAPPC11, SMARCA5, NEIL3, ASB5, GPM6A, DDX60, AGA, NEK1, CLCN3, NR3C2

Column: 12885_2023_11095_MOESM5_ESM.xlsx-del_genes_conf_99-19p13_2_1
Caption: Supplementary Material 5
Genes (86): ZNF491, CNN1, DAND5, MAN2B1, RGL3, ZNF878, ZNF20, KLF1, CALR, YJU2B, ZNF44, MAST1, DHPS, RNASEH2A, DOCK6, TRMT1, ZNF440, SWSAP1, ZNF791, SMARCA4, C19orf38, ZNF439, QTRT1, TMEM205, ECSIT, HOOK2, TNPO2, ZNF564, ZNF799, IER2, PRKCSH, SYCE2, ZNF136, ANGPTL8, LYL1, ZNF490, RAB3D, PLPPR2, YIPF2, ZNF442, ZNF433, STX10, RAD23A, ILF3, TIMM29, ELOF1, PRDX2, DNASE2, LDLR, WDR83, GET3, EPOR, ZNF69, ZNF763, GADD45GIP1, RTBDN, CACNA1A, ZNF844, DNM2, ZNF443, ZNF709, WDR83OS, NFIX, TSPAN16, ACP5, ZNF563, BEST2, ZNF627, CCDC159, ZNF441, ZNF653, ODAD3, SPC24, CARM1, FBXW9, NACC1, ELAVL3, ZNF700, FARSA, ZNF625, JUNB, ZNF823, GCDH, TRIR, TMED1, KANK2

Column: 12885_2023_11095_MOESM5_ESM.xlsx-del_genes_conf_99-16q24_1
Caption: Supplementary Material 5
Genes (105): PKD1L2, CA5A, JPH3, FOXL1, MEAK7, WWOX, SDR42E1, SPIRE2, OSGIN1, ADAMTS18, BANP, KCNG4, CMC2, MON1B, TRAPPC2L, DBNDD1, IL17C, CRISPLD2, KIAA0513, ANKRD11, CLMB, FANCA, ZDHHC7, TUBB3, CDK10, FOXC2, TCF25, HSDL1, CMIP, IRF8, ZCCHC14, PABPN1L, APRT, CENPN, HSD17B2, CTU2, RPL13, KLHDC4, DYNLRB2, SLC38A8, CDH13, DNAAF1, ZFPM1, ZNF778, DPEP1, CBFA2T3, COTL1, CNTNAP4, GALNS, CYBA, ZC3H18, MPHOSPH6, GSE1, ATMIN, MLYCD, PIEZO1, DRC4, NECAB2, VAT1L, ZNF469, GAN, CPNE7, GINS2, MTHFSD, COX4I1, MAP1LC3B, ATP2C2, GCSH, SNAI3, NUDT7, FOXF1, SPATA33, TAF1C, USP10, C16orf95, C16orf46, CDYL2, FBXO31, SPATA2L, RNF166, ACSF3, KLHL36, PLCG2, DEF8, PRDM7, SLC22A31, MAF, SLC7A5, ZNF276, MBTPS1, HSBP1, BCO1, CLEC3A, EMC8, CDH15, CDT1, VPS9D1, WFDC1, SPG7, MVD, SYCE1L, CHMP1A, CIBAR2, MC1R, ADAD2

Column: 12885_2023_11095_MOESM5_ESM.xlsx-del_genes_conf_99-1p36_11
Caption: Supplementary Material 5
Genes (1382): LRRC52, UBL4B, HAPLN2, EPS15, MYCL, S100PBP, PBXIP1, FCGR1A, AMIGO1, HMGN2, EPS8L3, SMPDL3B, SLC71A1, COPA, WDR47, ZC3H12A, ARMH1, PHTF1, SEMA4A, CASP9, JTB, CD101, SYCP1, EBNA1BP2, OSBPL9, AP4B1, MUL1, MFSD2A, PPIAL4E, RBMXL1, RHD, FYB2, ATP1A4, LCK, DNAI3, S100A7, CRNN, GJA4, GBP5, PIGV, FGR, EFNA1, BTBD19, OLFML3, PCSK9, ELAPOR1, LYSMD1, DISP3, RTCA, TMEM50A, SH3BGRL3, GALE, SLAMF1, SETDB1, LDLRAD2, TAF12, ANGPTL7, ELOVL1, ATP1A1, S100A8, FCRL3, SUCO, EXO5, HSD3B2, FPGT, GPR3, ERRFI1, PTGFR, OLFM3, HMGB4, THEM4, TCHH, PDZK1IP1, IFI44, CRP, DNALI1, MECR, ECM1, NT5C1A, RNPC3, C1orf146, MASP2, MED18, CFAP57, EFHD2, MAGOH, EVI5, UBR4, FAM167B, KCNA2, PARK7, SMIM12, ARHGAP29, APOA2, TMEM54, SPSB1, DCDC2B, LAMTOR2, ST6GALNAC5, LCE1C, XKR8, SH2D1B, CCDC163, NEXN, SHISAL2A, MYBPHL, HSPB7, MYSM1, AK2, AKR7L, DHCR24, CFAP45, MOB3C, MAN1A2, USP33, ADAM15, NMNAT1, BOLA1, XCL2, ADCY10, PSMB4, SYF2, MANEAL, PRAMEF9, RAB42, SDHC, PRAMEF8, PGLYRP4, PRRC2C, TRIT1, TENT5C, EFCAB7, NGF, PRDX6, FCRL4, THEMIS2, SYT11, CD48, BARHL2, PIP5K1A, ADAMTSL4, HOOK1, PLPPR5, AKNAD1, CD1C, CD52, LHX8, TIE1, GBA1, GLMN, EDN2, SF3B4, ST6GALNAC3, SYPL2, SF3A3, DEDD, SMG5, KDM4A, OR6K3, PGM1, AIRIM, MARCKSL1, ANKRD34A, ITLN1, CLCA4, TXNDC12, SPRR2G, OR6P1, PADI1, RPS27, KCNJ9, SESN2, PHC2, DMBX1, TMEM167B, RPS6KA1, PRAMEF4, LELP1, HSD3B1, LRRC42, CYP4B1, FCRL1, NBPF15, CACHD1, SELP, ZMYM1, PDZK1, CD247, PI4KB, ADAMTS4, GPBP1L1, RSBN1, POLR3GL, TINAGL1, CRYBG2, PDPN, HJV, FCRL5, S100A9, FCER1G, EPHB2, UQCRHL, PEX19, SHC1, NDC1, NBPF6, SPRR1A, TTLL7, SLC9A1, HTR1D, DCST2, C1QC, RBP7, CLSPN, MPC2, SLC1A7, CREG1, ANP32E, ARHGEF11, AKIRIN1, BNIPL, FBXO42, ARHGAP30, GBP3, GLMP, YY1AP1, HSD17B7, CAMTA1, ATP1A2, ADGRL2, SPATA6, NFYC, CATSPER4, PIK3CD, TMCO1, BCL2L15, CCT3, COL24A1, RPRD2, YRDC, KTI12, ARID1A, CC2D1B, AMPD1, RSPO1, FNBP1L, PEAR1, NAXE, KLF17, MEAF6, APH1A, NECTIN4, ZSWIM5, ACP6, MTF1, SH3GLB1, MICOS10-NBL1, ENO1, DENND2D, LMNA, FABP3, TDRD10, NR0B2, PRRX1, SELENON, AHCYL1, KRTCAP2, LAPTM5, ILDR2, TNFRSF9, PIGM, SLC45A1, UBXN11, DNASE2B, CIMAP2, TLCD4, OTUD7B, OR6Y1, CYB561D1, PMF1-BGLAP, LRRC38, MTHFR, NBPF14, PPT1, CRTC2, ARHGEF19, CHI3L2, NBPF1, PINK1, EIF4G3, TAFA3, RAB25, FBLIM1, ZNF436, LYPLA2, CAPZA1, ZFP69, AADACL4, CYP4Z1, S100A11, PRAMEF15, CEP85, LTAP1, TMEM61, CGN, H2AC19, AIM2, PTBP2, DNAJC16, ALG14, EPHA10, TMEM79, PPCS, GNG12, ADGRB2, MSH4, LEPR, ATP6V0B, LCE2D, RAP1A, TBX19, SDHB, IGSF3, BEND5, VAMP4, S100A10, LMX1A, SDC3, KHDRBS1, SELL, DPH5, SPOCD1, KCND3, GUCA2B, CITED4, H2BC18, AK5, B4GALT2, TADA1, PRR9, ZBTB8B, ZMYM6, MCL1, NBL1, SLC16A1, LINGO4, PDE4DIP, ZNF687, CAMK2N1, PTP4A2, SLAMF7, DPT, ZNF683, GPR61, GPR161, CPLANE2, AGO1, TTC24, LCE1B, FDPS, HECTD3, STK40, PIK3R3, ZNF362, LIN28A, YIPF1, CROCC, COL11A1, AGO4, DHRS3, TIPRL, TRNAU1AP, PRKACB, GFI1, RHBDL2, CNKSR1, CORT, SLC44A5, RUNX3, MAD2L2, DYNLT5, UBQLN4, POLR3C, ATG4C, SLC2A7, SLC66A1, H4C14, LCE3B, OMA1, MRPS15, HS2ST1, MATN1, GNL2, KCNC4, CD160, LRRC8C, IVL, YBX1, FAAH, DNAJB4, CD53, DCST1, DYNLT4, PADI4, CMPK1, HP1BP3, GRIK3, H6PD, ZNF644, PRUNE1, SFPQ, HSPG2, CD244, CRYZ, LCE2C, AGBL4, CFAP144, MIIP, NHLH2, MEF2D, LRIG2, S100A12, H4C15, ADGRL4, IQCC, UHMK1, IPO13, PGLYRP3, OR6N1, SYT6, MCOLN3, C1orf141, VAMP3, PAX7, FIRRM, CDC42, CD2, TMED5, TMOD4, CFAP107, TFAP2E, SIKE1, INPP5B, PALMD, ASAP3, C1QA, ZDHHC18, S100A16, SFT2D2, MRTO4, EEIG2, SEMA6C, CASQ1, ZBTB17, LRIF1, BLZF1, SPAG17, CELA3B, EPHX4, CLCN6, COL9A2, TMEM201, PRAMEF2, PDIK1L, ZBTB40, MPZL1, DHDDS, PTGER3, FCN3, PPM1J, ABCA4, RIMKLA, TMEM222, CKS1B, DENND4B, PRAMEF10, CTSS, CELA3A, PLA2G2D, INSRR, DPH2, SNX7, BMP8B, FCER1A, KCNA10, NBPF11, RAB13, GJB3, POU5F1B, TSLIG1, OTUD3, CCDC17, NUF2, GBP6, ENSA, RHCE, GLIS1, DBT, FPGT-TNNI3K, C1orf87, RAB3B, SLC6A9, AMY1C, UBE4B, STX12, MTOR, ARHGEF2, SLC25A44, CDC20, NSUN4, SSBP3, RIMS3, FAF1, MNDA, EFCAB14, MTFR1L, UCK2, KPNA6, TUFT1, LY9, MAEL, RXFP4, AKR7A3, MACF1, H3C13, GBP7, LCE3E, TTC22, NBPF9, OVGP1, CLCA2, PLK3, CDC7, IFI6, MTF2, IFI16, EIF3I, AADACL3, PRAMEF18, TRNP1, LRP8, NHSL3, E2F2, HYI, DUSP12, PGD, OSCP1, HDGF, IL23R, NTMT2, PIGC, VCAM1, ECHDC2, THRAP3, CTTNBP2NL, BEST4, H2BC21, FNDC7, CLSTN1, TAL1, PYHIN1, LCE3C, DFFA, AGMAT, ALX3, MACO1, CSF3R, PRAMEF11, FCGR2C, EPB41, TTC39A, LCE2A, NPR1, FNDC5, MPZ, RHOC, SLC25A33, TMEM82, S100A7A, PSMD4, SLC35D1, PHGDH, EPHA8, TCHHL1, ERICH3, DRAM2, SLC19A2, GATAD2B, SAMD13, CLK2, TGFBR3, ZBTB7B, INTS3, MIGA1, S100A13, SRM, CDKN2C, PEX11B, CLCNKB, ORC1, MROH7, S100A5, C1orf94, DMRTA2, SPRR4, PRAMEF5, OPRD1, PRAMEF22, ASB17, SPEN, MPL, THEM5, PDE4B, TSHB, PRAMEF1, TOMM40L, KAZN, TSTD1, BSDC1, LDLRAD1, NBPF4, NUDC, DDX20, RPF1, NTRK1, CD1E, GPHRA, SLC44A3, TARS2, CD1A, UAP1, MEX3A, TCEA3, RNF19B, PROK1, UBE2Q1, EXOSC10, ZNF684, OR10X1, SSX2IP, RAP1GAP, UFC1, MTMR11, CAP1, CA14, VPS13D, NCMAP, RGS5, SPRR1B, INKA2, GNAI3, CD84, ST3GAL3, AK4, CASZ1, CHTOP, HNRNPR, KCNQ4, DCLRE1B, SLC5A9, ZYG11B, SVBP, TRIM63, DEPDC1, RCAN3, EFNA4, F5, VWA5B1, SRSF4, NPPA, ADAR, TTC4, SYTL1, ZFYVE9, STIL, KYAT3, NR1I3, GPSM2, STMN1, DPM3, RERE, RORC, POU2F1, GON4L, RUMY2, SFN, KCNJ10, EPHA2, TMEM234, C1orf226, PIAS3, SLC6A17, ANKRD13C, PSMA5, PPIAL4G, NES, UTP11, BGLAP, HMGCS2, SRRM1, METTL18, LCE1D, ILF2, KLHDC9, TOE1, MNMIP1, SERINC2, JAK1, PUM1, SLC16A4, SZT2, DMAP1, PRDM2, CLDN19, ITGB3BP, CLIC4, FCRL6, IL12RB2, PRKAB2, GMEB1, GSTM5, LRRIQ3, ECE1, LRRC39, BTF3L4, AQP10, CENPS-CORT, USP21, ISG20L2, TMCO4, OR10J1, KIF17, C1orf122, S100A1, NOTCH2, SELE, IGSF21, SLC30A7, SLC27A3, NBPF3, OR10K2, SYDE2, FLAD1, PAQR6, WDTC1, FMO3, PRAMEF12, FHL3, EYA3, LCE5A, RPL5, TRMT13, TEX38, TSPAN1, ZNF593, DNAI4, STPG1, HSPA6, MRPL37, PLOD1, ZNF691, B4GALT3, DNTTIP2, NIPAL3, IGSF9, LAMTOR5, HPCA, GDAP2, PITHD1, LRRC71, UTS2, IL6R, C1orf162, MLLT11, SMCP, KANK4, FOXD3, ALDH9A1, PODN, PPIAL4C, LCE1F, CNR2, AMY1B, LENEP, PBX1, PLA2G5, KCNA3, RNF186, MYCBP, AMY2A, LRRC41, PRAMEF20, HENMT1, CCN1, NCSTN, CCDC24, SLC22A15, C1orf105, SCP2, S100A6, SELENOF, CSMD2, RUMY4, FAM43B, NPPB, PNRC2, SZRD1, TSPAN2, PLA2G2F, VTCN1, LRRC8D, MRPL9, HTR6, ST7L, RGS4, HFM1, CNN3, COL16A1, TMEM53, DOCK7, PLEKHO1, F11R, ATP8B2, OR6K6, VANGL2, SCAMP3, ARTN, IQGAP3, NRDC, TNFSF4, EMC1, FOXD2, SLAMF6, BTBD8, CCDC181, TIPE2, STRIP1, USF1, ETV3, CHRNB2, TDRKH, SCMH1, RBBP4, PADI6, PER3, AGTRAP, PRAMEF14, SLC2A5, RCC2, DDR2, NUDT17, CELA2B, UBE2U, ATP13A2, PLPP3, CRCT1, TAF13, TUT4, HRNR, MAP3K6, EFNA3, CD1D, FRRS1, ABCD3, TXNIP, KIF1B, MFAP2, OR6N2, PTCH2, SPRR2D, SASS6, FCRL2, GIPC2, GUCA2A, CHIA, YARS1, TM2D1, WDR3, CYP2J2, CDA, F3, TXLNA, OR6K2, TESK2, OR10K1, CIROZ, CTH, COL8A2, PTPRU, H3C15, TSSK3, FHAD1, RHBG, GPA33, RPS8, C1orf54, MAST2, OR10R2, VANGL1, WNT4, HDAC1, RPA2, KIAA2013, FGGY, KCNN3, C1orf56, PABPC4, PRAMEF7, MUC1, XCL1, ITGA10, NECAP2, PRAMEF17, GADD45A, DIO1, ETV3L, PMVK, MSTO1, PKN2, BMP8A, POGK, OR10Z1, WASF2, SPRR2E, CAPZB, GJA8, LEPROT, CADM3, TTF2, VHLL, GSTM1, TSACC, CFAP126, WDR77, ACKR1, PAFAH2, AGO3, ACOT11, CYB5R5, HAO2, CLCC1, FCGR3A, KIFAP3, AHDC1, CELF3, ID3, MAN1C1, C1orf52, ATP1B1, SPRR2B, CRABP2, TMEM51, CTRC, LCE4A, YTHDF2, MGST3, RUSC1, RCC1, CELA2A, SV2A, NCDN, SPRR2F, UBIAD1, GTF2B, CSF1, TAGLN2, C2CD4D, TNFRSF1B, GORAB, HPDL, SPRR2A, ADPRS, C1orf185, FLG2, MINDY1, ELAVL4, PLA2G2C, THBS3, TMEM59, FOXJ3, C1orf50, PRCC, CCDC190, PSMB2, MAGI3, HORMAD1, FBXO6, NRAS, TYW3, LRRC7, FMO1, EXTL1, CTSK, VSIG8, IGSF8, EIF2B3, GBP2, SHE, LSM10, DPYD, PHACTR4, TMCO2, PTPRF, ZNHIT6, C1orf210, OR10T2, FAM110D, KLHDC7A, ATP5PB, GPATCH3, APCS, MYOM3, PAQR7, POU3F1, GRHL3, MRPL24, CDC42SE1, GCLM, RAD54L, ATPAF1, SLC25A24, KPLCE, ANKRD35, CD58, CTNNBIP1, SMAP2, TRIM62, GSTM3, IFT25, RBM15, OAZ3, MAB21L3, CHD1L, KDM1A, TPM3, TRIM45, HCN3, LCE1A, DNAJC8, HEYL, PRAMEF13, ROR1, PADI2, GPR88, S100A2, S1PR1, RCSD1, KDF1, LCE2B, CYP4A22, RSRP1, FAM151A, USP24, RIT1, PCP4L1, SPATA21, PADI3, MCOLN2, LIX1L, ERI3, CTBS, CD1B, GJA5, MRPS21, AMY2B, LCE3A, SERBP1, PLA2G2A, CEPT1, C1QB, PTAFR, MFN2, REG4, ZMYND12, AKR1A1, LDLRAP1, CCDC30, TLCD4-RWDD3, ALG6, H2AC20, SELENBP1, FMO4, SLC50A1, CDC14A, TNFSF18, UQCRH, ATP5IF1, BCAS2, DENND2C, CREB3L4, IFFO2, INSL5, ZMPSTE24, DUSP23, DAB1, ARHGEF10L, SLAMF8, NFIA, RPL11, CASQ2, TARDBP, PLEKHM2, VAV3, ZRANB2, SLC2A1, SH2D5, GNAT2, CFAP141, SLC30A2, UBAP2L, AMPD2, FAM131C, ACTL8, PPP1R8, MED8, PIGK, FUCA1, PLA2G2E, FLG, CCDC18, ZZZ3, CYP4X1, BCL9, SLC9C2, ADAM30, DIPK1A, HNRNPCL1, C8A, H3C14, RFX5, MICOS10, LZIC, SPTA1, TAS1R2, DRAXIN, NOS1AP, ITLN2, GJB4, L1TD1, METTL13, DNM3, CLCA1, FAM78B, POMGNT1, BCAR3, SRARP, MMACHC, METTL25B, HAX1, LURAP1, CD5L, OLFML2B, SGIP1, USP1, MOV10, CA6, DIRAS3, GNG5, PTPN22, FCRLB, TBX15, DDI2, RBM8A, GPATCH4, KIRREL1, LCE3D, TEKT2, NME7, PPIAL4F, PFDN2, RNF115, NASP, UROD, ENTREP3, NUP210L, DDOST, CYP4A11, P3H1, SCYL3, PRMT6, S100A14, ELOA, TNNI3K, PPIAL4D, HIVEP3, CIART, POGZ, DMRTB1, HIPK1, GBP1, TRAPPC3, DLGAP3, ADORA3, LUZP1, ZBTB8A, RPTN, ZMYM4, FBXO2, DDAH1, ACADM, PRDX1, NTNG1, PATJ, CPT2, UBXN10, HCRTR1, DCAF8, KPRP, SPATA46, RIIAD1, WNT2B, PRKAA2, PRPF38B, SSR2, PPOX, BCAN, WLS, MTX1, DCAF6, USP48, SLC35A3, RPAP2, IL22RA1, ZFP69B, PRAMEF6, CFAP276, TNFRSF8, CD164L2, CSDE1, CZIB, C8B, RLF, TRIM46, SLC39A1, LCE1E, MROH9, SLC25A34, C1orf216, STXBP3, IFNLR1, FASLG, FCGR3B, KIAA0319L, LRRC8B, RWDD3, GPR157, PRPF38A, JUN, NKAIN1, HMGCL, CERS2, TMEM200B, FUBP1, GBP4, PYGO2, EVA1B, PPIH, KLHL27, MKNK1, PTGFRN, CLCNKA, TRIM33, OR10J5, CCDC28B, CIMAP3, FMO2, ALDH4A1, KNCN, SNX27, CDCA8, ODF2L, GJB5, NIT1, WARS2, SRSF11, DR1, GJA9, PKLR, NDUFS5, BRDT, KHDC4, SNIP1, SLAMF9, ANGPTL3, MIER1, ANXA9, SH2D2A, FAM76A, AUNIP, PRPF3, S100A3, TENT5B, FMO5, EXTL2, TNFAIP8L2-SCNM1, AMY1A, SEC22B, BSND, TMEM39B, VPS45, GABPB2, PARS2, CTPS1, PEX14, KIF2C, PPIAL4A, SRSF10, GPX7, MYOC, ATF6, TACSTD2, TCEANC2, RXRG, AKR7A2, PRAMEF19, ZNF326, NBPF10, SRGAP2B, LCE6A, CELSR2, PPIE, LPAR3, ATXN7L2, PSRC1, SORT1, GSTM2, PEA15, H2AC18, PEF1, RRAGC, SYNC, FCRLA, ZNF697, PLPPR4, DAP3, ZCCHC17, RAVER2, OXCT2, TMEM125, NDUFS2, DNAJC6, ALPL, GPHRB, ERMAP, BCL10, SLFNL1, VPS72, CDCP2, ZYG11A, RNF220, IFI44L, PMF1, AGL, TMEM69, FOXE3, S100A4, LRRC40, SNAPIN, MAP7D1, LMO4, RPE65, TMEM35B, H2AC21, RABGGTB, HPCAL4, FCGR2B, RNF11, NEGR1, MUTYH, ZSCAN20, ARNT, COA7, SPRR3, GOLPH3L, ASH1L, NHLH1, GPN2, SNRNP40, FBXO44, FCGR2A, GSTM4, SCNM1

Column: 12885_2023_11095_MOESM5_ESM.xlsx-del_genes_conf_99-6q25_3
Caption: Supplementary Material 5
Genes (155): MAP3K5, PDCD2, CCDC170, MTHFD1L, LTV1, CLDN20, REPS1, FNDC1, PACRG, PEX7, AGPAT4, PLG, BCLAF1, FAM120B, NHSL1, RNASET2, NOX3, MAP3K4, MYCT1, DYNLT2, SHPRH, FUCA2, RSPH3, SF3B5, IL20RA, ALDH8A1, HEBP2, STXBP5, VIP, KATNA1, SERAC1, KIF25, C6orf120, MTFR2, RAET1E, VTA1, HIVEP2, ADGB, LRP11, SOD2, CITED2, SLC22A3, NUP43, ARFGEF3, WTAP, TNFAIP3, SAMD5, SUMO4, SYNE1, AKAP12, ESR1, UST, ULBP1, SYTL3, PBOV1, TMEM242, ZBTB2, TBXT, THBS2, ADAT2, FBXO30, UTRN, GPR31, PERP, MAS1, IPCEF1, OPRM1, C6orf118, ZDHHC14, PSMB1, ARID1B, SMOC2, RAET1G, TAB2, TBP, RGS17, ULBP2, EZR, TTLL2, PCMT1, SLC22A1, DLL1, SCAF8, TFB1M, SNX9, HBS1L, MYB, PLAGL1, IYD, RMND1, PPIL4, QKI, PDE7B, LATS1, EPM2A, PLEKHG1, STX11, ACAT2, GRM1, DYNLT1, SLC35D3, IGF2R, WDR27, TULP4, CEP43, SYNJ2, ZC3H12D, TAGAP, CCR6, ECT2L, RAB32, CCDC28A, MPC1, PRR18, ERMARD, OLIG3, MTRF1L, HECA, ULBP3, PRKN, PHACTR2, SLC22A2, PDE10A, ZC2HC1B, IFNGR1, ABRACL, NMBR, SFT2D1, MRPL18, AHI1, DCPH1, FRMD1, GINM1, TMEM181, TIAM2, ADGRG6, MAP7, GTF2H5, AFDN, PNLDC1, LPA, TXLNB, PHF10, DACT2, PEX3, UNC93A, IL22RA2, RAET1L, CNKSR3, PPP1R14C, TCP1, AIG1, SASH1, RPS6KA2, FBXO5

Column: 12885_2023_11095_MOESM5_ESM.xlsx-del_genes_conf_99-19q13_33
Caption: Supplementary Material 5
Genes (322): ZNF226, RPL18, IL4I1, VRK3, TRAPPC6A, PPP1R13L, SNRNP70, GSK3A, NPAS1, ASPDH, PAFAH1B3, DMRTC2, ZNF180, POU2F2, IRGC, EMP3, OPA3, NTN5, ZNF221, IGFL4, CEACAM16, HRC, PSG4, KLK13, CEACAM3, JOSD2, SYT3, ERF, CEACAM21, ETHE1, KLK1, CD79A, SLC17A7, PVR, ZNF526, FOXA3, TSKS, HNRNPUL1, ZNF224, TPRX1, PPFIA3, SIGLEC9, CD33, LIPE, PPM1N, APOC4, FGF21, LHB, ZNF296, SCAF1, NKPD1, SACK1E, PSG6, BSPH1, HIF3A, ZNF473, APOE, CLPTM1, DMPK, ZNF235, PNMA8A, SYMPK, ZNF428, PLEKHA4, STRN4, TMEM160, TULP2, AP2A1, ZNF45, CEACAM6, RABAC1, IGFL1, AXL, SNRPD2, LIG1, GRWD1, PRKD2, FBXO46, FUT1, NANOS2, SIX5, PSG1, TRPM4, ERCC2, CARD8, NR1H2, CADM4, SELENOW, NOVA2, MARK4, BCAT2, IGSF23, NUP62, BCAM, TOMM40, ACP4, PPP5C, KCNJ14, C5AR2, KLK10, RUVBL2, MAMSTR, FLT3LG, KDELR1, KLK3, ALDH16A1, SULT2B1, PPP1R15A, SAE1, CCDC8, PTH2, KCNN4, IGLON5, TEX101, TMEM143, RELB, DACT3, XRCC1, ATP1A3, C5AR1, PGLYRP1, LYPD3, BCL3, AP2S1, CGB8, LYPD5, DHDH, PSG2, PLA2G4C, ZNF112, RPS19, CBLC, PRR12, KLK6, CRX, SMG9, PTGIR, SIGLEC7, CLASRP, QPCTL, PRMT1, PRR19, ZNF229, ELSPBP1, EML2, SULT2A1, CIC, GARIN5A, INAFM1, FUZ, GRIK5, IGFL2, MED25, CYTH2, KASH5, KLK12, C19orf73, CEACAM7, RRAS, ZNF283, CA11, ZNF225, TMEM145, BCL2L12, GPR4, PSG3, ADM5, CCDC9, SPIB, PHLDB3, FTL, SPACA4, ZNF285, ZNF230, EHD2, KLK9, SPHK2, MYPOP, SLC8A2, DMAC2, NUCB1, ZC3H4, LMTK3, BICRA, IRF2BP1, POLR1G, CEACAM19, BLOC1S3, EMC10, B9D2, RTN2, MYH14, PSG5, ARHGEF1, ZNF234, GEMIN7, CYP2A13, KCNC3, ZNF227, ZNF284, KCNA7, GIPR, FOSB, CYP2B6, SIGLEC11, VASP, SLC6A16, MEGF8, CD37, IRGQ, CGB1, CEACAM8, BCKDHA, PIH1D1, LIN7B, DBP, C19orf81, KPTN, BAX, IGFL3, ZNF576, PSG8, NAPA, ZNF222, CGB7, KLK15, RPS11, GPR32, FKRP, CTU1, CYP2S1, TBC1D17, AKT1S1, SYNGR4, KLK4, RASIP1, ERICH4, NAPSA, LYPD4, KLK2, ZNF404, FCGRT, NOSIP, SIGLECL1, ZNF233, LRRC4B, HSD17B14, CPT1C, PNMA8B, SLC1A5, TGFB1, KLK7, POLD1, PSG7, EXOC3L2, DMWD, CEACAM1, KLC3, ZNF223, SHANK1, PSG9, ZNF575, RSPH6A, CCDC61, GYS1, NOP53, KLK14, CYP2F1, BBC3, CGB2, PSG11, DHX34, ODAD1, CEACAM4, RPL13A, SRRM5, SIGLEC16, APOC2, FUT2, ZNF155, IRF3, CEACAM20, ZNF541, ATF5, TEAD2, PTOV1, ZNF114, KLK11, GRIN2D, ZNF574, DEDD2, DKKL1, CXCL17, APOC1, NTF4, CABP5, CALM3, CNFN, CCDC97, KLK8, ARHGAP35, CLEC11A, IZUMO2, ERCC1, CGB5, PPP1R37, MEIS3, B3GNT8, CEACAM5, CD177, TMEM91, PNKP, KLK5, EXOSC5, GNG8, IZUMO1, NECTIN2, CKM, RCN3, PLAUR, MYBPC2, PRRG2

Column: 12885_2023_11095_MOESM5_ESM.xlsx-del_genes_conf_99-20p13
Caption: Supplementary Material 5
Genes (115): PANK2, IDH3B, HAO1, BTBD3, MAVS, SIGLEC1, SOX12, AP5S1, ADISSP, DNAAF9, TMEM74B, SRXN1, ISM1, TMC2, SNRPB, PLCB1, AVP, DEFB127, DDRGK1, SHLD1, CSNK2A1, PROKR2, RBCK1, FLRT3, TCF15, SCRT2, NDUFAF5, TMEM239, TGM3, SIRPB2, MKKS, MRPS26, ITPA, SIRPB1, JAG1, CPXM1, SPTLC3, SNAP25, GNRH2, NSFL1C, RSPO4, C20orf202, OXT, BMP2, SPEF1, PCNA, FERMT1, SEL1L2, PTPRA, NRSN2, TASP1, SLC52A3, CRLS1, CHGB, CDS2, ZNF343, C20orf141, TGM6, TMX4, UBOX5, DEFB129, FAM110A, PRNP, STK35, TRMT6, ADRA1D, EBF4, CENPB, SDCBP2, DEFB132, FASTKD5, DEFB128, NOP56, TBC1D20, KIF16B, PCED1A, RNF24, OTOR, PDYN, GFRA4, SNRPB2, DEFB125, PRND, PLCB4, HSPA12B, TMEM230, RAD21L1, FKBP1A, SNPH, C20orf96, RASSF2, ANKEF1, ATRN, MACROD2, SLC4A11, SIRPA, SMOX, VPS16, ANGPT4, DEFB126, GPCPD1, TRIB3, ADAM33, LRRN4, ESF1, ZCCHC3, SIRPG, SIRPD, CDC25B, SLX4IP, MCM8, PAK5, SLC23A2, PSMF1, LAMP5

Column: 12885_2023_11095_MOESM5_ESM.xlsx-del_genes_conf_99-14q21_3
Caption: Supplementary Material 5
Genes (105): CTSG, PPP2R3C, ARF6, VCPKMT, MIS18BP1, GNG2, DNAAF2, ARHGAP5, MBIP, NIN, PTGER2, L2HGDH, TXNDC16, PAX9, NEMF, PRKD1, KLHDC1, STYX, STRN3, TRIM9, HECTD1, SNX6, AKAP6, FOXA1, SPTSSA, SAV1, PYGL, SLC25A21, RPS29, FOXG1, GEMIN2, DORIP1, NFKBIA, MDGA2, POLE2, BMP4, DTD2, DMAC2L, CBLN3, CFL2, TMX1, NKX2-1, NPAS3, RTRAF, GPR33, EAPP, CMA1, CLEC14A, CDKN3, KHNYN, MIA2, AP4S1, GNPNAT1, LRR1, COCH, SCFD1, MAP4K5, G2E3, PRPF39, GPR137C, SRP54, DDHD1, KLHDC2, CDKL1, INSM2, PSMC6, PTGDR, NID2, FBXO33, TOGARAM1, FRMD6, STXBP6, NOVA1, FERMT2, BRMS1L, SOS2, NKX2-8, FAM177A1, RPL10L, GZMH, RALGAPA1, FSCB, FANCM, TRAPPC6B, MIPOL1, ABHD12B, SEC23A, PNN, ATL1, SDR39U1, LRFN5, MGAT2, NUBPL, RPL36AL, FKBP3, SSTR1, PRORP, BAZ1A, GZMB, ERO1A, HEATR5A, CNIH1, KLHL28, EGLN3, PSMA6

Column: 12885_2023_11095_MOESM5_ESM.xlsx-del_genes_conf_99-1p36_31
Caption: Supplementary Material 5
Genes (467): CNR2, PTAFR, ENO1, PRAMEF13, MICOS10-NBL1, GPATCH3, UQCRHL, MAD2L2, ARID1A, SFN, GJB4, RNF186, TTC34, TINAGL1, PHF13, SMIM12, SLC2A5, HES3, RUNX3, OR4F29, PDIK1L, FUCA1, ZBTB17, H6PD, PEX10, AGO3, TNFRSF25, DLGAP3, TRNAU1AP, C1QA, SMPDL3B, CPTP, HNRNPR, MATN1, PLEKHM2, PSMB2, ALDH4A1, LZIC, CSMD2, FABP3, LRRC47, PIK3CD, RHCE, RCAN3, PRAMEF5, PADI2, PAQR7, PRAMEF9, C1QC, PLEKHG5, PRAMEF2, KIAA2013, AURKAIP1, VAMP3, PRAMEF17, PTP4A2, SLC66A1, TAS1R3, SERINC2, C1QB, OTUD3, LDLRAD2, RERE, TTLL10, SDF4, KHDRBS1, FAM43B, PRAMEF18, PLCH2, LIN28A, PGD, LRRC38, ADPRS, FHAD1, CNKSR1, TAF12, PRAMEF8, AKR7A2, CLSPN, ZBTB8A, MTFR1L, TMEM35B, IGSF21, SCNN1D, ELOA, DNAJC8, CDK11B, B3GALT6, FCN3, RBP7, CEP104, GPR153, LCK, TNFRSF4, NPPB, UBR4, OR4F3, AGMAT, NPPA, CEP85, TSLIG1, AGTRAP, TMEM201, PRDM16, VWA1, GNB1, PUSL1, ASAP3, MTHFR, KDM1A, EMC1, NOL9, ATP5IF1, PRXL2B, GALE, SLC25A33, DFFA, OR4F5, RAP1GAP, MMP23B, CLIC4, GJB5, PRKCZ, CRYBG2, TARDBP, FGR, CFAP74, CLCNKB, NMNAT1, CCNL2, HCRTR1, ATAD3B, PEX14, SLC9A1, MICOS10, ATP13A2, EXTL1, PITHD1, RCC2, UBIAD1, CASP9, CIROZ, KIAA0319L, PLA2G2C, TMEM51, SSU72, ACTL8, UTS2, SLC45A1, AHDC1, PRAMEF12, DHRS3, CDC42, ANGPTL7, RER1, WNT4, EIF4G3, MFN2, CAMK2N1, NBPF1, CFAP107, TEKT2, WRAP73, TRIM62, GABRD, CALML6, USP48, FAM110D, PRAMEF11, RNF223, PTPRU, TRIM63, CPLANE2, NADK, YARS1, CHD5, BSDC1, PADI3, ARHGEF16, SLC2A7, FBXO6, RPS6KA1, HDAC1, PUM1, PINK1, LUZP1, TMEM82, ZDHHC18, MAP3K6, TMEM54, TFAP2E, MXRA8, HP1BP3, ACOT7, SZRD1, RPL22, PERM1, PADI4, HMGCL, SLC25A34, ERRFI1, PHACTR4, FBXO42, NIPAL3, LYPLA2, SFPQ, TMCO4, TSSK3, FBXO2, RNF19B, ZNF362, SRSF4, SRRM1, NHSL3, KLHDC7A, RCC1, DVL1, RHD, EPHB2, OPRD1, COL8A2, TMEM52, SYTL1, DRAXIN, MUL1, EPB41, DFFB, ZNF593, SYF2, CELA2A, PPP1R8, PLOD1, STX12, SRSF10, PRAMEF4, NBL1, PRAMEF15, S100PBP, DDI2, AK2, SLC30A2, MACO1, PADI1, HMGB4, C1orf216, KIF17, TMEM50A, TMEM240, HTR1D, SLC35E2B, CD164L2, TPRG1L, ZMYM1, SYNC, NCDN, KLHL21, AGRN, SPSB1, CAMTA1, PDPN, ANKRD65, INTS11, TP73, PLA2G2F, ALPL, LDLRAP1, FNDC10, IFI6, ZMYM4, OR4F16, DDOST, RAB42, IL22RA1, GJB3, PRAMEF10, C1orf159, THAP3, KPNA6, ATAD3C, VPS13D, PLA2G2D, MRPL20, GRHL3, AGO4, TAS1R1, ID3, PAX7, LAPTM5, ECE1, CELA3A, EXOSC10, PNRC2, SDC3, CELA2B, ZBTB8B, MIB2, SNRNP40, CROCC, PANK4, KCNAB2, XKR8, CAPZB, UBE4B, PRAMEF20, GPR3, PEF1, ESPN, EFHD2, CTRC, ATAD3A, HMGN2, GPR157, SAMD11, RBBP4, RNF207, MED18, CTNNBIP1, UBE2J2, C1QTNF12, CCDC27, HES2, SESN2, RSRP1, MARCKSL1, AUNIP, CENPS-CORT, PRAMEF19, SPATA21, TMEM234, CASZ1, FAM167B, CA6, HSPG2, AJAP1, SRARP, PIGV, NBPF3, ARHGEF10L, NR0B2, MMEL1, ZNF683, EYA3, FBLIM1, WDTC1, TNFRSF18, FNDC5, HPCA, TAS1R2, TNFRSF14, VWA5B1, CELA3B, PRAMEF7, HES5, SH2D5, EPHA2, MORN1, TRNP1, SKI, GJA4, AKR7A3, RPA2, STMN1, NOC2L, DNAJC11, CDA, PRAMEF1, NECAP2, MFAP2, SPEN, KAZN, HSPB7, CORT, FBXO44, HTR6, ACTRT2, ICMT, E2F2, SH3BGRL3, CCDC28B, TMEM278, KLHL17, MECR, CLSTN1, FAM131C, PLA2G2E, AADACL3, PRAMEF6, IFFO2, HES4, PRAMEF22, PAFAH2, C1orf94, TMEM200B, ZBTB48, EPHA8, NUDC, WASF2, TCEA3, YTHDF2, ZSCAN20, PRDM2, DCDC2B, NPHP4, SDHB, CDK11A, UBXN11, ZBTB40, DHDDS, GPN2, MIIP, PLEKHN1, MASP2, TMEM222, PADI6, HNRNPCL1, CD52, MEGF6, NCMAP, PHC2, KIF1B, AKR7L, MTOR, THEMIS2, ZNF436, ZCCHC17, FAM76A, EIF3I, DNAJC16, ARHGEF19, DISP3, STPG1, TNFRSF8, IFNLR1, C1orf174, TXLNA, TNFRSF9, SPOCD1, PER3, MAN1C1, PLA2G5, SRM, IQCC, CATSPER4, PARK7, RPL11, AADACL4, ACAP3, FAAP20, PLA2G2A, CLCNKA, TENT5B, ZMYM6, PRAMEF14, GMEB1, TMEM39B, SELENON, MRTO4, NKAIN1, UBXN10, KDF1, AGO1, ISG15, ADGRB2, TNFRSF1B, CLCN6, COL16A1, MYOM3

Column: 12885_2023_11095_MOESM5_ESM.xlsx-del_genes_conf_99-17q25_3
Caption: Supplementary Material 5
Genes (223): CACNG1, CDR2L, SGSH, TEN1, MTNAP1, TIMP2, SRSF2, TMC6, CANT1, TSPAN10, TBCD, ENPP7, NPB, SLC16A6, CSNK1D, ASPSCR1, PGS1, NT5C, CD300E, CEP112, GNA13, TEX19, CD300LB, ZNF750, CCDC137, PDE6G, RECQL5, CYGB, UBALD2, BPTF, SIRT7, EVPL, NAT9, BTBD17, NUP85, ERLN, WBP2, PCYT2, CD300LF, NOTUM, TK1, ABCA5, KPNA2, OGFOD3, UTS2R, DNAH17, PRKCA, GRIN2C, GPS1, SRP68, CACNG5, GPRC5C, SLC38A12, ARL16, NOL11, MYADML2, P4HB, VCF1, DCXR, WDR45B, NPTX1, FASN, GAA, CBX2, IL40, ABCA8, ABCA10, CD7, CBX4, RBFOX3, PRCD, FAM20A, SDK2, FBF1, NHERF1, MYO15B, METRNL, SPHK1, CARD14, MXRA7, ATP5PD, RHBDF2, GRB2, C1QTNF1, PSMD12, MCRIP1, FADS6, RNF213, FN3K, TMC8, SLC38A10, CYBC1, SMIM5, APOH, TTYH2, CPSF4L, MIF4GD, UNC13D, SYNGR2, SSTR2, RPL38, ACTG1, TRIM47, CD300A, ALYREF, ENGASE, MAP2K6, EXOC7, UBE2O, RNF157, DUS1L, NARF, CDK3, EIF4A3, ABCA6, MFSD11, ZACN, SOX9, BAIAP2, CD300C, SUMO2, SLC16A3, SOCS3, TMEM235, CBX8, FOXJ1, RGS9, PVALEF, KIF19, TSEN54, GCGR, C17orf58, ARMC7, SAP30BP, NPLOC4, H3-3B, HID1, MAFG, QTGAL, BAHCC1, GGA3, KCNJ16, PRPSAP1, LLGL2, COG1, FN3KRP, CASKIN2, ST6GALNAC1, CCDC57, GALR2, KCNJ2, TMEM94, LGALS3BP, MRPS7, RAB37, CHMP6, HELZ, RPTOR, UNK, SECTM1, AXIN2, HGS, ST6GALNAC2, MRPL12, CYTH1, ENDOV, FOXK2, MRPL38, MGAT5B, OTOP3, ACOX1, SEC14L1, TRIM65, WIPI1, TBC1D16, LMTK1, NDUFAF8, RAC3, USP36, ITGB4, SLC16A5, TNRC6C, FSCN2, SLC25A19, SLC39A11, PRKAR1A, METTL23, CD300LD, USH1G, FAAP100, JPT1, DNAI2, FDXR, AFMID, RAB40B, PPP1R27, PYCR1, SEPTIN9, AANAT, HEXD, GALK1, MRPL58, LRRC45, CDC42EP4, QRICH2, JMJD6, OXLD1, TEPSIN, SLC26A11, RFNG, ANAPC11, PITPNC1, OTOP2, BIRC5, KCTD2, CACNG4, CCDC40, ARHGDIA, ABCA9, ARSG, SLC25A10, AMZ2, GPR142

Column: 12885_2023_11095_MOESM5_ESM.xlsx-del_genes_conf_99-9q34_3
Caption: Supplementary Material 5
Genes (255): AIF1L, BBLN, EDF1, SLC34A3, DPM2, NOTCH1, PBX3, NTNG2, PIP5KL1, CEL, NR5A1, LCN6, ZBTB6, LMX1B, FUBP3, NPDC1, RPL7A, AK8, GOLGA1, LHX2, PDCL, CDK9, SURF1, FCN2, RABL6, SURF4, LCN15, CFAP157, NOXA1, TOR1A, ARPC5L, C9orf78, LCN1, STRBP, NUP214, OR1L8, DPH7, GTF3C5, LCN8, PHYHD1, ZDHHC12, ODF2, ENTR1, FNBP1, USP20, SEC16A, AGPAT2, RC3H2, SH2D3C, ENG, FPGS, STPG3, ST6GALNAC6, GPR107, LCN2, ZBTB26, GRIN1, LCN10, NUP188, SPTAN1, PKN3, ENTPD8, MRPL41, GPR21, CARD9, IER5L, PIERCE1, PRDM12, ENDOG, ASS1, FAM78A, STXBP1, CIMIP2A, OR1B1, OR1L6, SOHLH1, MED27, TMEM141, PTGDS, PPP1R26, STKLD1, LRSAM1, PSMB7, ABL1, GBGT1, LRRC26, SPOUT1, UCK1, URM1, TTF1, RXRA, SURF6, CACFD1, PAEP, CCDC183, FAM163B, TRAF2, CFAP77, PNPLA7, ADAMTSL2, PHPT1, SURF2, PRRX2, SWI5, GLE1, SNAPC4, SH3GLB2, DOLPP1, TBC1D13, RAPGEF1, EXOSC2, NDOR1, FIBCD1, DNLZ, LCN12, RPL12, C9orf50, UBAC1, SARDH, SPACA9, INPP5E, PTGES2, CYSRT1, ANAPC2, RNF224, NSMF, NACC2, OR1L3, COQ4, PAXX, SLC25A25, GOLGA2, OR1N1, NEK6, DOLK, PTRH1, FUT7, COL5A1, QSOX2, MVB12B, ST6GALNAC4, NIBAN2, GPSM1, OBP2A, SAPCD2, ZBTB43, NR6A1, CACNA1B, TOR2A, RALGDS, SCAI, ZER1, CRAT, ENTPD2, DIPK1B, CLIC3, REXO4, EEIG1, EHMT1, OLFML2A, MRPS2, OR1K1, DNM1, ANGPTL2, QRFP, WDR38, BRD3OS, RABEPK, LHX3, POMT1, BRD3, LAMC3, NELFB, OR5C1, TTC16, RPL35, PRRC2B, ABCA2, MED22, FCN1, RALGPS1, RABGAP1, MYMK, GTF3C4, SLC27A4, CAMSAP1, AK1, ARRDC1, TUBB4B, NCS1, SLC2A8, DYNC2I2, CERCAM, ZNF79, OR1N2, ADAMTS13, BARHL1, PMPCA, SLC2A6, ABO, LCNL1, LCN9, PTPA, HSPA5, ASB6, CRB2, MAMDC4, WDR5, SETX, TRUB2, EGFL7, MIGA2, ZBTB34, SET, ZMYND19, C8G, KYAT1, DBH, DPP7, PPP6C, OR1Q1, CIZ1, VAV2, GAPVD1, TPRN, RNF208, NTMT1, ADGRD2, DDX31, SSNA1, OLFM1, OR1L4, AJM1, TSC1, OR1L1, FBXW5, UAP1L1, DENND1A, GARNL3, MAPKAP1, NRARP, TOR4A, TMEM250, KCNT1, OBP2B, NAIF1, LRRC8A, GFI1B, MAN1B1, PTGES, TOR1B, TMEM203, GLT6D1, EXD3, PLPP7
